Paper: PMC3961800
Source: Rummagene, which extracts columns of genes from supplementary tables. Genes are given as human symbols even where the study used another organism, and not in the table's order.

Column: gm496.nxml--Primary_predictor
Caption: genes and selecting the best gene from each cluster (again by variable importance) (Figure **3**)  The eight-gene RFRS signatureTOP2AAPOC1FEN1CENPFRFC4PDLIM5FMODMTUS1
Genes (8): CKS2, SYNE2, RACGAP1, AURKA, CCNB2, EBP, DICER1, AP1AR

Column: gm496.nxml--Alternate_1
Caption: genes and selecting the best gene from each cluster (again by variable importance) (Figure **3**)  The eight-gene RFRS signatureTOP2AAPOC1FEN1CENPFRFC4PDLIM5FMODMTUS1
Genes (8): MELK, FADD, SCARB2, NUSAP1, PIEZO1, MAPKAPK2, TXNIP, PRC1

Column: gm496.nxml--Alternate_2
Caption: genes and selecting the best gene from each cluster (again by variable importance) (Figure **3**)  The eight-gene RFRS signatureTOP2AAPOC1FEN1CENPFRFC4PDLIM5FMODMTUS1
Genes (8): PDLIM5, FMOD, FEN1, MTUS1, TOP2A, CENPF, APOC1, RFC4

Column: gm496-S1.docx-2-Gene_Symbol
Caption: was allowed. Each study was required to have a sample size of at least **1**  Additional file 1Contains all supplementary figures, tables, and a more detailed explanation of all additional files  Click here for file
Genes (32): NDUFB8, MYL12B, CELF1, TFRC, MTCH1, YTHDC1, PTBP1, XPO1, RPS2, SNRNP200, SET, SEC31A, HNRNPC, VAMP3, STARD7, DHX15, COPB1, CYFIP1, SUMO1, ARPC2, ACTB, CLTA, GAPDH, PTMA, UBE2D3, HDLBP, SF3B1, TRA2B, SRSF3, DAZAP2, ATRAID, RPL7

Column: gm496-S1.docx-3-Gene_Symbol
Genes (16): HNRNPD, HNRNPR, GTF3C2, TARDBP, RPS2, PFDN1, WIPI2, KHDRBS1, NDUFB8, HNRNPC, MFN2, TRA2B, UBE3A, DHX15, RARS1, MYL12A

Column: gm496-S1.docx-4-Veridex
Genes (73): FEN1, KPNA2, CENPU, IL18, ACOT11, CLN8, EEF1A2, H4C8, TACC2, ANAPC15, ZFP36L2, ABLIM1, MYRF, TESPA1, LST1, ORC3, CD44, PHF11, GAS2, ATAD2, POLQ, ANKHD1-EIF4EBP3, EIF4EBP3, SMC4, PGAP6, BICD1, GTSE1, CEP57, NEFL, NCAPG2, OR12D2, PPP1CC, CNKSR1, TNFSF13, PARP4, ARHGDIB, ZCCHC8, GFOD2, MYH2, RFX7, SLC35A1, UCKL1, YIF1A, FUT6, FKBP2, MAP4, PSMC2, ETV2, NEURL1, FUT3, CFAP206, CCNE2, MMP23B, SUPT16H, GOLM1, PLK1, ACACB, TNFSF12, ZNF362, CBX3, COL2A1, C3, FUT5, DUSP4, ZSWIM8, GABRQ, ANKHD1, TNFSF10, CAPN2, BCL2L14, TNFSF12-TNFSF13, METTL25B, AP2A2

Column: gm496-S1.docx-4-Oncotype
Genes (20): MMP11, BAG1, FAS, PGR, CCNB1, CD68, SCUBE2, GAPDH, AURKA, ACTB, BCL2, ERBB2, MKI67, GSTM1, RPLP0, TFRC, GUSB, CTSV, MYBL2, GRB7

Column: gm496-S1.docx-4-Mammaprint
Genes (58): MTDH, FBXO31, EXT1, GNAZ, SLC2A3, ECT2, OXCT1, ECI2, STK32B, FGF18, DIAPH3, MCM6, TGFB3, ORC6, AP2B1, MS4A7, RFC4, GPR180, TMEM74B, ESM1, PITRM1, CDC42BPA, GSTM3, FLT1, DTL, EBF4, SERF1A, CENPA, CCN4, DHX58, MMP9, RAB6A, EGLN1, CDCA7, NDC80, GMPS, PALM2AKAP2, ADGRG6, IGFBP5, ZNF385B, NMU, CMC2, CCNE2, MELK, DCK, ALDH4A1, SCUBE2, PLAAT1, NUSAP1, COL4A2, PRC1, TSPYL5, MSANTD3, UCHL5, RUNDC1, BBC3, RTN4RL1, LPCAT1

Column: gm496-S1.docx-4-RFRS100
Genes (98): AQP1, LSM1, APOE, RGS5, ZNF274, JPT1, TXNRD1, DICER1, PRC1, FADD, CCNB2, FOLR1, TMEM260, NUSAP1, DHX9, SYNE2, TAF1D, UFL1, TOP2A, ACBD3, RFC4, TYMP, CKS2, ASPM, PLIN2, TXNIP, TYMS, ZWINT, SLC35E3, RAE1, AP1AR, REX1BD, SNRPA1, MCM5, APOC1, RNASEH2A, WASL, PDCD6, DHCR7, NUP107, ELF1, PDLIM5, SUPT4H1, MTUS1, PTTG1, MCM2, TMEM97, MED24, NCAPG, SOX9, PBX2, FRG1, FAM234B, MELK, NEK2, CD44, EBP, ECT2, PIEZO1, PIK3R1, SCARB2, CENPF, GINS1, APH1A, RMI1, SLC11A2, DTX4, RACGAP1, PPIF, UBE2C, DPP3, SKP2, ISYNA1, CENPU, LMO4, RRM2, LPCAT1, DTL, FEN1, AURKA, DONSON, PCLAF, GINS2, TSC2, CALD1, SQLE, FMOD, MBNL2, MAPKAPK2, CCNB1, CTTN, CDK1, PTGES, TFPT, SMC4, FAM20B, SCD, PHB1
